Source: Rummagene, which extracts columns of genes from supplementary tables. Genes are given as human symbols even where the study used another organism, and not in the table's order.

Genes (877): A4GALT, ABHD17A, ABTB1, ACADS, ACAP1, ACAP3, ACBD4, ACER2, ACKR3, ACOT1, ACOT4, ACTG1, ACTG2, ADA, ADAMTS10, ADAT3, ADCK5, ADGRG6, ADM5, ADRA1B, ADRA2C, AFF3, AGPAT2, AKR1C1, AKR1C2, AKR1C3, ALDH3A1, ALDOC, ALKBH4, ALKBH7, ALPG, ALPI, ALPP, ALS2CL, AMH, AMTN, ANGPTL4, ANKRD1, ANKRD18B, ANKRD9, ANTKMT, ANTXR2, AP1M2, APBA3, APBB1, APLP1, APRT, ARAF, ARHGAP4, ARHGAP5, ARHGEF1, ARID5A, ARL2, ARMC5, ARRDC1, ARSA, ARSI, ASGR1, ASIC3, ASPHD1, ATF3, ATG2A, ATOX1, ATP13A3, ATP2A3, ATP5F1D, ATP5ME, AURKAIP1, AZIN2, B3GALT6, B4GALNT4, B4GALT6, B9D2, BAIAP3, BBC3, BBLN, BCL2L12, BCL3, BCL7C, BDKRB2, BDP1, BIRC7, BLOC1S4, BLVRB, BMF, BMP4, BOLA1, BOLA2B, BOP1, BORCS6, BRAT1, BRICD5, BTBD19, BTBD2, C11orf68, C11orf86, C11orf96, C15orf61, C19orf53, C1QL1, C1orf159, C1orf56, C8orf82, CACNG4, CAMK2N2, CAMSAP3, CAPS, CARMIL2, CAVIN3, CBARP, CBX2, CCDC102A, CCDC106, CCDC107, CCDC12, CCDC124, CCDC157, CCDC167, CCDC39, CCDC71L, CCDC85B, CCDC9, CCN1, CCN2, CCN5, CCNO, CD14, CD151, CD274, CD320, CD70, CDA, CDC42BPG, CDC42EP1, CDH5, CDKN1C, CDKN2A, CEBPA, CEBPB, CEBPD, CEMIP, CEMIP2, CEP131, CEP295, CERS6, CFAP410, CFD, CHAC1, CHCHD10, CHCHD5, CHKB, CHLSN, CHPF, CHST6, CHST7, CHTF18, CIB2, CISD3, CITED2, CITED4, CLASRP, CLDN7, CLDND2, CLIC3, CMYA5, CNFN, COL9A3, COMTD1, COPE, CORO6, COX5B, CPLX1, CRAT, CREB3L1, CRIP1, CRIP2, CRLF1, CROCC, CRYBG3, CSDC2, CSF1R, CST3, CTF1, CTSD, CTU1, CTXN1, CUEDC2, CUTA, CXCL3, CYBA, CYFIP2, DBNDD1, DBP, DCN, DCST2, DDAH2, DES, DGCR6L, DGKH, DHPS, DHX58, DICER1, DISP2, DLX2, DMBX1, DMD, DNAAF8, DNAJC30, DNAJC4, DNAL4, DNASE1L2, DNPH1, DOHH, DPM2, DPM3, DPP7, DRAP1, DTX3, DUSP1, DUSP2, DUSP23, DUSP9, DVL1, DYNC2I2, EBLN2, ECH1, ECI1, EDF1, EFCAB13, EFNA2, EGFL7, EGR1, EIF3CL, EIF4EBP1, ELF3, ELOB, EN1, ENDOG, ENKD1, ENTPD2, ENTREP3, EPGN, ESPN, ESYT1, EXOC3L4, EXOSC4, FAAP20, FAM117A, FAM171A2, FAM174C, FAM43B, FANK1, FBRSL1, FBXL15, FBXL6, FBXO2, FBXO32, FBXO6, FBXW5, FGFBP1, FGFR4, FKBP8, FLYWCH2, FNDC10, FNDC4, FOS, FOSB, FOXD1, FOXN2, FOXP4, FOXQ1, FOXS1, FRAT1, FSTL3, FUOM, FZD2, FZD6, G0S2, GADD45B, GADD45GIP1, GAL, GALK1, GAMT, GAS1, GAS2L1, GAS6, GATA3, GBP1, GCGR, GFER, GIPC1, GJC2, GLI1, GLI4, GNB2, GNRH1, GPAA1, GPHRA, GPM6B, GPR153, GPX1, GRAMD2A, GRB7, GRK2, GSDMD, GTF2F1, H1-10, H1-2, H2AC8, H2AJ, H2AX, H2BC12, H2BC21, H2BC26, H3C2, H4C9, HAGHL, HAPLN3, HCAR3, HCFC1R1, HCFC2, HCN2, HDAC10, HDGFL2, HES2, HES4, HES6, HES7, HEXD, HIC1, HIGD2A, HLX, HMG20B, HMGA2, HMOX1, HOMER3, HPDL, HRCT1, HSD11B1L, HSPA12B, HSPB1, HYAL1, HYAL2, ID1, ID3, IDUA, IER2, IER5L, IFI35, IFI6, IGFBP2, IGFBP5, IGFBP6, IGSF8, IL17RC, IL17RE, IL6ST, IL7R, INAFM1, INMT, IQCN, IRF7, ISL2, ISLR, ISOC2, ITGA2, ITGA2B, ITGB3, ITPKA, IZUMO4, JAK3, JDP2, JMJD8, JOSD2, JUN, JUNB, JUND, KBTBD8, KCNG1, KCNH3, KCNK15, KIFC2, KLF16, KLF2, KLHDC8B, KMT5C, KREMEN2, KRT16, KRT86, LAGE3, LAMTOR4, LARP6, LBH, LENG1, LENG9, LFNG, LHPP, LIME1, LIMS2, LMF1, LMF2, LMNTD2, LMO1, LMTK3, LOC122513141, LOC122539214, LOC728743, LPP, LRFN1, LRFN4, LRP3, LRRC26, LRRC39, LRRC45, LRRC56, LRRC61, LRRC75B, LRRN2, LSM4, LSM7, LY6K, MACROD1, MAF1, MAFA, MAP1S, MAP2K2, MAP3K10, MAP3K3, MAPK15, MAPK6, MAPK8IP2, MARCHF2, MARCKSL1, MAST1, MB, MBD3, MCOLN3, MCRIP2, MESP1, METRN, METRNL, METTL26, MEX3D, MFNG, MFSD12, MGAT4B, MIB2, MICAL2, MICOS13, MINDY2, MISP, MLXIPL, MMP1, MMP12, MMP13, MMP17, MMP24OS, MMRN2, MNX1, MOB2, MORN1, MOSPD3, MPG, MPND, MPST, MPZL2, MRGPRF, MRPL12, MRPL23, MRPL28, MRPL41, MRPL55, MRPS26, MRPS34, MSC, MSLN, MT1F, MT1G, MT1X, MT2A, MTFP1, MTLN, MUC6, MVB12A, MVD, MVK, MVP, MXD3, MXD4, MYBL1, MYCBP2, MYDGF, MYL6B, MYLK, MZT2A, MZT2B, N4BP2, NAA38, NAALAD2, NAPRT, NAT14, NCALD, NCBP2AS2, NCCRP1, NCR3LG1, NDUFA3, NDUFB7, NDUFS6, NDUFS8, NELFE, NEU1, NFAT5, NFE2, NFE2L3, NFKBIL1, NHERF2, NHP2, NHSL2, NHSL3, NICOL1, NINJ2, NKAIN4, NLRX1, NMB, NME3, NME4, NOG, NOL3, NOP53, NOSIP, NOTUM, NPAS1, NPIPA5, NR2F6, NR4A1, NRBP1, NRGN, NRTN, NT5C, NTHL1, NTRK2, NUBP2, NUDT1, NUDT14, NUDT3, NUPR1, NXPH4, OCEL1, ORAI1, OSGIN1, OST4, OSTM1, OTUD6B, PAFAH1B3, PAG1, PAK4, PALM, PANO1, PANX2, PARP10, PBXIP1, PCED1B, PDF, PDLIM2, PDLIM4, PDXP, PDZD7, PERP, PEX16, PGAP6, PGGHG, PGLS, PGP, PHLDA3, PHLDB3, PHOSPHO1, PHPT1, PIERCE1, PIGQ, PIM1, PIM3, PIN1, PINK1, PIP5KL1, PITX3, PLD3, PLEKHA4, PLEKHJ1, PLEKHN1, PLEKHO1, PLXNC1, PMF1, PODNL1, POLR2L, PPDPF, PPP1R13L, PPP1R14B, PPP1R15A, PPP1R16A, PPP1R35, PPP1R3G, PRDX5, PRR19, PRR22, PRR7, PRRX2, PRSS36, PRSS56, PSCA, PSPN, PTMA, PTP4A1, PTPN6, PTPRN, PUS7L, QPRT, RAB17, RAB24, RAB26, RAB3IL1, RAB5IF, RABAC1, RAC1, RAC3, RADIL, RALGAPA1, RAPH1, RARRES1, RARRES2, RASD2, RASSF7, RBM42, RBP1, REEP2, REL, REPIN1, REV3L, REX1BD, RFNG, RGCC, RGMA, RHBDL1, RHOD, RILP, RNF122, RNF208, RNPEPL1, ROMO1, RPL13, RPL18A, RPL28, RPL35, RPL36, RPL8, RPP25, RPP25L, RPS15, RPS19, RPS19BP1, RPS2, RPS28, RRAD, RRAS, RRS1, RTN2, RTN4R, RTN4RL2, S100A2, SAC3D1, SACS, SAMD11, SCAND1, SCARF2, SCML2, SCNN1D, SCRN2, SCX, SDC1, SDF2L1, SDHAF1, SDSL, SELENOM, SEMA6C, SENP7, SEPTIN1, SERF1B, SERF2, SF3A2, SF3B5, SFN, SH2B2, SHFL, SHPRH, SIGIRR, SIL1, SIPA1, SIRT4, SIRT6, SIX5, SKOR1, SLC10A5, SLC12A3, SLC12A8, SLC25A42, SLC25A6, SLC27A3, SLC2A5, SLC30A3, SLC33A2, SLC39A3, SLC4A3, SLC61A1, SLC66A2, SLC67A1, SLC9A3, SLX9, SMIM29, SNCG, SNX17, SORBS3, SOX12, SOX18, SOX2, SPATA17, SPATC1L, SPIRE2, SPON2, SRI, SRM, SSC4D, SSNA1, STARD10, STK11, STK39, STUB1, STXBP2, SUSD2, SYCE1L, SYCP2, SYNGR3, SYT17, TAF10, TAS2R4, TBC1D25, TBKBP1, TBX1, TBXA2R, TCP11L2, TECR, TEDC1, TEDC2, TENT5B, TESC, TEX15, TEX264, TGFBR3L, THOC6, THOP1, THSD4, TIGD5, TIMM13, TIMM29, TK1, TLX3, TMCC2, TMED1, TMED5, TMEM121, TMEM134, TMEM147, TMEM158, TMEM160, TMEM161A, TMEM187, TMEM238, TMEM240, TMEM256, TMEM258, TMEM53, TMEM54, TMEM91, TMEM92, TMPPE, TMSB10, TMT1B, TMTC3, TMUB1, TNFRSF21, TNFRSF25, TNFSF9, TNNC1, TNNT1, TNXB, TOGARAM2, TOM1, TOMM34, TOR2A, TP53I13, TPGS1, TRABD, TRADD, TRAPPC3L, TRAPPC6A, TREX2, TRIM47, TRIM74, TRIR, TSC22D3, TSPAN10, TSPO, TSR3, TST, TTN, TUSC1, TWF2, TYMP, UBALD2, UBE2S, UBE4A, UBTD1, UBXN6, UCN, ULK1, UPK3B, UQCC3, USP40, UXT, VAMP5, VASN, VASP, VCAN, VCL, VEGFB, VPS28, WDR18, WFIKKN1, WNT6, WTIP, YDJC, YIF1B, YJU2, YPEL3, YPEL5, ZBTB21, ZBTB37, ZBTB45, ZBTB7C, ZC3H12C, ZFHX3, ZFP36, ZFPM1, ZFTRAF1, ZG16B, ZNF205, ZNF219, ZNF358, ZNF367, ZNF414, ZNF428, ZNF444, ZNF449, ZNF467, ZNF524, ZNF573, ZNF579, ZNF580, ZNF628, ZNF66, ZNF678, ZNF724, ZNF771, ZNF775, ZNF787, ZNF799, ZNF81, ZNF865, ZNHIT2
Column: 12575_2023_228_MOESM6_ESM.xlsx-Sheet1-ID
Caption: pathway (Figure S3A, B). The volcano map analysis of differentially expressed genes revealed that 86**1**  Additional file 6: Table S1. The differentially expressed genes lists based on RNA sequencing analysis in MGC-803 cells transfected with sh-EGFP and sh-MBD3

Genes (874): A4GALT, ABHD17A, ABTB1, ACADS, ACAP1, ACAP3, ACBD4, ACER2, ACKR3, ACOT1, ACOT4, ACTG1, ACTG2, ADA, ADAMTS10, ADAT3, ADCK5, ADGRG6, ADM5, ADRA1B, ADRA2C, AFF3, AGPAT2, AKR1C1, AKR1C2, AKR1C3, ALDH3A1, ALDOC, ALKBH4, ALKBH7, ALPG, ALPI, ALPP, ALS2CL, AMH, AMTN, ANGPTL4, ANKRD1, ANKRD18B, ANKRD9, ANTKMT, ANTXR2, AP1M2, APBA3, APBB1, APLP1, APRT, ARAF, ARHGAP4, ARHGAP5, ARHGEF1, ARID5A, ARL2, ARMC5, ARRDC1, ARSA, ARSI, ASGR1, ASIC3, ASPHD1, ATF3, ATG2A, ATOX1, ATP13A3, ATP2A3, ATP5F1D, ATP5ME, AURKAIP1, AZIN2, B3GALT6, B4GALNT4, B4GALT6, B9D2, BAIAP3, BBC3, BBLN, BCL2L12, BCL3, BCL7C, BDKRB2, BDP1, BIRC7, BLOC1S4, BLVRB, BMF, BMP4, BOLA1, BOLA2B, BOP1, BORCS6, BRAT1, BRICD5, BTBD19, BTBD2, C11orf68, C11orf86, C11orf96, C15orf61, C19orf53, C1QL1, C1orf159, C1orf56, C8orf82, CACNG4, CAMK2N2, CAMSAP3, CAPS, CARMIL2, CAVIN3, CBARP, CBX2, CCDC102A, CCDC106, CCDC107, CCDC12, CCDC124, CCDC157, CCDC167, CCDC39, CCDC71L, CCDC85B, CCDC9, CCN1, CCN2, CCN5, CCNO, CD14, CD151, CD274, CD320, CD70, CDA, CDC42BPG, CDC42EP1, CDH5, CDKN1C, CDKN2A, CEBPA, CEBPB, CEBPD, CEMIP, CEMIP2, CEP131, CEP295, CERS6, CFAP410, CFD, CHAC1, CHCHD10, CHCHD5, CHKB, CHLSN, CHPF, CHST6, CHST7, CHTF18, CIB2, CISD3, CITED2, CITED4, CLASRP, CLDN7, CLDND2, CLIC3, CMYA5, CNFN, COL9A3, COMTD1, COPE, CORO6, COX5B, CPLX1, CRAT, CREB3L1, CRIP1, CRIP2, CRLF1, CROCC, CRYBG3, CSDC2, CSF1R, CST3, CTF1, CTSD, CTU1, CTXN1, CUEDC2, CUTA, CXCL3, CYBA, CYFIP2, DBNDD1, DBP, DCN, DCST2, DDAH2, DES, DGCR6L, DGKH, DHPS, DHX58, DICER1, DISP2, DLX2, DMBX1, DMD, DNAAF8, DNAJC30, DNAJC4, DNAL4, DNASE1L2, DNPH1, DOHH, DPM2, DPM3, DPP7, DRAP1, DTX3, DUSP1, DUSP2, DUSP23, DUSP9, DVL1, DYNC2I2, EBLN2, ECH1, ECI1, EDF1, EFCAB13, EFNA2, EGFL7, EGR1, EIF3CL, EIF4EBP1, ELF3, ELOB, EN1, ENDOG, ENKD1, ENTPD2, ENTREP3, EPGN, ESPN, ESYT1, EXOC3L4, EXOSC4, F8A2, FAAP20, FAM117A, FAM171A2, FAM174C, FAM43B, FANK1, FBRSL1, FBXL15, FBXL6, FBXO2, FBXO32, FBXO6, FBXW5, FGFBP1, FGFR4, FKBP8, FLYWCH2, FNDC10, FNDC4, FOS, FOSB, FOXD1, FOXN2, FOXP4, FOXQ1, FOXS1, FRAT1, FSTL3, FUOM, FZD2, FZD6, G0S2, GADD45B, GADD45GIP1, GAL, GALK1, GAMT, GAS1, GAS2L1, GAS6, GATA3, GBP1, GCGR, GFER, GIPC1, GJC2, GLI1, GLI4, GNB2, GNRH1, GPAA1, GPHRA, GPM6B, GPR153, GPX1, GRAMD2A, GRB7, GRK2, GSDMD, GTF2F1, H1-10, H1-2, H2AC8, H2AJ, H2AX, H2BC12, H2BC21, H2BC26, H3C2, H4C9, HAGHL, HAPLN3, HCAR3, HCFC1R1, HCFC2, HCN2, HDAC10, HDGFL2, HES2, HES4, HES6, HES7, HEXD, HIC1, HIGD2A, HLX, HMG20B, HMGA2, HMOX1, HOMER3, HPDL, HRCT1, HSD11B1L, HSPA12B, HSPB1, HYAL1, HYAL2, ID1, ID3, IDUA, IER2, IER5L, IFI35, IFI6, IGFBP2, IGFBP5, IGFBP6, IGSF8, IL17RC, IL17RE, IL6ST, IL7R, INAFM1, INMT, IQCN, IRF7, ISL2, ISLR, ISOC2, ITGA2, ITGA2B, ITGB3, ITPKA, IZUMO4, JAK3, JDP2, JMJD8, JOSD2, JUN, JUNB, JUND, KBTBD8, KCNG1, KCNH3, KCNK15, KIFC2, KLF16, KLF2, KLHDC8B, KMT5C, KREMEN2, KRT16, KRT86, LAGE3, LAMTOR4, LARP6, LBH, LENG1, LENG9, LFNG, LHPP, LIME1, LIMS2, LMF1, LMF2, LMNTD2, LMO1, LMTK3, LPP, LRFN1, LRFN4, LRP3, LRRC26, LRRC39, LRRC45, LRRC56, LRRC61, LRRC75B, LRRN2, LSM4, LSM7, LY6K, MACROD1, MAF1, MAFA, MAP1S, MAP2K2, MAP3K10, MAP3K3, MAPK15, MAPK6, MAPK8IP2, MARCHF2, MARCKSL1, MAST1, MB, MBD3, MCOLN3, MCRIP2, MESP1, METRN, METRNL, METTL26, MEX3D, MFNG, MFSD12, MGAT4B, MIB2, MICAL2, MICOS13, MINDY2, MISP, MLXIPL, MMP1, MMP12, MMP13, MMP17, MMP24OS, MMRN2, MNX1, MOB2, MORN1, MOSPD3, MPG, MPND, MPST, MPZL2, MRGPRF, MRPL12, MRPL23, MRPL28, MRPL41, MRPL55, MRPS26, MRPS34, MSC, MSLN, MT1F, MT1G, MT1X, MT2A, MTFP1, MTLN, MUC6, MVB12A, MVD, MVK, MVP, MXD3, MXD4, MYBL1, MYCBP2, MYDGF, MYL6B, MYLK, MZT2A, MZT2B, N4BP2, NAA38, NAALAD2, NAPRT, NAT14, NCALD, NCBP2AS2, NCCRP1, NCR3LG1, NDUFA3, NDUFB7, NDUFS6, NDUFS8, NELFE, NEU1, NFAT5, NFE2, NFE2L3, NFKBIL1, NHERF2, NHP2, NHSL2, NHSL3, NICOL1, NINJ2, NKAIN4, NLRX1, NMB, NME3, NME4, NOG, NOL3, NOP53, NOSIP, NOTUM, NPAS1, NPIPA5, NR2F6, NR4A1, NRBP1, NRGN, NRTN, NT5C, NTHL1, NTRK2, NUBP2, NUDT1, NUDT14, NUDT3, NUPR1, NXPH4, OCEL1, ORAI1, OSGIN1, OST4, OSTM1, OTUD6B, PAFAH1B3, PAG1, PAK4, PALM, PANX2, PARP10, PBXIP1, PCED1B, PDF, PDLIM2, PDLIM4, PDXP, PDZD7, PERP, PEX16, PGAP6, PGGHG, PGLS, PGP, PHLDA3, PHLDB3, PHOSPHO1, PHPT1, PIERCE1, PIGQ, PIM1, PIM3, PIN1, PINK1, PIP5KL1, PITX3, PLD3, PLEKHA4, PLEKHJ1, PLEKHN1, PLEKHO1, PLXNC1, PMF1, PODNL1, POLR2L, PPDPF, PPP1R13L, PPP1R14B, PPP1R15A, PPP1R16A, PPP1R35, PPP1R3G, PRDX5, PRR19, PRR22, PRR7, PRRX2, PRSS36, PRSS56, PSCA, PSPN, PTMA, PTP4A1, PTPN6, PTPRN, PUS7L, QPRT, RAB17, RAB24, RAB26, RAB3IL1, RAB5IF, RABAC1, RAC1, RAC3, RADIL, RALGAPA1, RAPH1, RARRES1, RARRES2, RASD2, RASSF7, RBM42, RBP1, REEP2, REL, REPIN1, REV3L, REX1BD, RFNG, RGCC, RGMA, RHBDL1, RHOD, RILP, RNF122, RNF208, RNPEPL1, ROMO1, RPL13, RPL18A, RPL28, RPL35, RPL36, RPL8, RPP25, RPP25L, RPS15, RPS19, RPS19BP1, RPS2, RPS28, RRAD, RRAS, RRS1, RTN2, RTN4R, RTN4RL2, S100A2, SAC3D1, SACS, SAMD11, SCAND1, SCARF2, SCML2, SCNN1D, SCRN2, SCX, SDC1, SDF2L1, SDHAF1, SDSL, SELENOM, SEMA6C, SENP7, SEPTIN1, SERF1B, SERF2, SF3A2, SF3B5, SFN, SH2B2, SHFL, SHPRH, SIGIRR, SIL1, SIPA1, SIRT4, SIRT6, SIX5, SKOR1, SLC10A5, SLC12A3, SLC12A8, SLC25A42, SLC25A6, SLC27A3, SLC2A5, SLC30A3, SLC33A2, SLC39A3, SLC4A3, SLC61A1, SLC66A2, SLC67A1, SLC9A3, SLX9, SMIM29, SNCG, SNX17, SORBS3, SOX12, SOX18, SOX2, SPATA17, SPATC1L, SPIRE2, SPON2, SRI, SRM, SSC4D, SSNA1, STARD10, STK11, STK39, STUB1, STXBP2, SUSD2, SYCE1L, SYCP2, SYNGR3, SYT17, TAF10, TAS2R4, TBC1D25, TBKBP1, TBX1, TBXA2R, TCP11L2, TECR, TEDC1, TEDC2, TENT5B, TESC, TEX15, TEX264, TGFBR3L, THOC6, THOP1, THSD4, TIGD5, TIMM13, TIMM29, TK1, TLX3, TMCC2, TMED1, TMED5, TMEM121, TMEM134, TMEM147, TMEM158, TMEM160, TMEM161A, TMEM187, TMEM238, TMEM240, TMEM256, TMEM258, TMEM53, TMEM54, TMEM91, TMEM92, TMPPE, TMSB10, TMT1B, TMTC3, TMUB1, TNFRSF21, TNFRSF25, TNFSF9, TNNC1, TNNT1, TNXB, TOGARAM2, TOM1, TOMM34, TOR2A, TP53I13, TPGS1, TRABD, TRADD, TRAPPC3L, TRAPPC6A, TREX2, TRIM47, TRIM74, TRIR, TSC22D3, TSPAN10, TSPO, TSR3, TST, TTN, TUSC1, TWF2, TYMP, UBALD2, UBE2S, UBE4A, UBTD1, UBXN6, UCN, ULK1, UPK3B, UQCC3, USP40, UXT, VAMP5, VASN, VASP, VCAN, VCL, VEGFB, VPS28, WDR18, WFIKKN1, WNT6, WTIP, YDJC, YIF1B, YJU2, YPEL3, YPEL5, ZBTB21, ZBTB37, ZBTB45, ZBTB7C, ZC3H12C, ZFHX3, ZFP36, ZFPM1, ZFTRAF1, ZG16B, ZNF205, ZNF219, ZNF358, ZNF367, ZNF414, ZNF428, ZNF444, ZNF449, ZNF467, ZNF524, ZNF573, ZNF579, ZNF580, ZNF628, ZNF66, ZNF678, ZNF724, ZNF771, ZNF775, ZNF787, ZNF799, ZNF81, ZNF865, ZNHIT2
Column: 12575_2023_228_MOESM6_ESM.xlsx-Sheet1-gene_name

Paper: PMC10768447
